Paper: PMC5240416
Gene lists read by software from the paper's tables and supplementary files (Rummagene). Names were converted to human gene symbols, whatever the organism studied; row order is not kept.

Column: 12934_2016_618_MOESM3_ESM.xlsx-Sheet1-Unnamed_1; 12934_2016_618_MOESM7_ESM.xlsx-Sheet1-Unnamed_1
Genes (5): RPS17, RPS21, RPS23, RPS24, RPS5
